Gene lists read by software from the paper's tables and supplementary files (Rummagene). Names were converted to human gene symbols, whatever the organism studied; row order is not kept.

Genes (20): CACNA1C NKX2-5 NR2F2 TNNT2 NANOG TBX5 KCNJ2 HAND1 TNNI3 RYR2 SOX2 HOXB4 MYH7 ATP2A2 POU5F1 HEY2 IRX4 HCN4 MYL2 TNNI1
Column: main.nxml--Gene
Caption: HAND1NR2F2MYL2HOXB4NANOGSOX2POU5F1IRX4HEY2TBX5HCN4NKX2.5TNNT2MYH7RYR2ATP2A2CACNA1CTNNI1TNNI3KCNJ2

Paper: PMC10163040
